Paper: PMC7959166
Gene lists read by software from the paper's tables and supplementary files (Rummagene). Names were converted to human gene symbols, whatever the organism studied; row order is not kept.

Column: 1414-431X-bjmbr-54-5-e10637.nxml--Interactant
Caption: other putative interactants that have not been fully validated to date as shown in **Table 1**  Possible interactions of transcription factor 21 (TCF21)TCF12; *HEB; CRS3APLP1LMO4TCF3, E2A, E47, ITF1, VDIR, bHLHb21APEX1GTF3C5HOXB6KLF15TCF4
Genes (7): APEX1, APLP1, GTF3C5, HOXB6, KLF15, LMO4, TCF4
